Gene lists read by software from the paper's tables and supplementary files (Rummagene). Names were converted to human gene symbols, whatever the organism studied; row order is not kept.

Genes (30): ROBO1, SLC37A1, NCF4, ABO, CSN2, TRIM29, GMDS, PPP4R3A, DGAT1, BMAL2, COX6C, GHR, MGST1, MARF1, RDH8, SCD, ERGIC1, PRDX3, KRT19, CAVIN1, OGDH, PAEP, GC, MLH1, WARS1, CSN3, TTC7B, MYH9, PSMB2, PROM2
Column: 12864_2016_Article_2443.nxml--Gene_ID_see_names_in_Table; 12864_2016_Article_2443.nxml--Official_Gene_Symbol
Caption: provides a short list of candidate genes (with full gene names provided in Table **9**)  Full names of the candidate genes listed in Table 8ROBO1SLC37A1PSMB2OGDHMYH9NCF4ARNTL2MGST1CSN2CSN3GCRDH8TTC7BPROM2PAEPABODGAT1COX6CTRIM29KRT19PTRFERGIC1GHRSMEK1WARSMLH1GMDSMARF1SCDPRDX3

Genes (602): FNTB, NDUFAF6, RPS27A, TXNIP, SF3B2, GLUD1, SGCA, PSAT1, KAT6A, STAMBP, GALM, MT1A, ATP1B4, PFKP, BIRC3, ACTA1, MAP2, COX6C, UGP2, MACF1, CSN1S1, EEF1A1, ADORA2B, ARRB2, RSU1, PCDHGB4, PARD3, HCN2, LYAR, RPL28, CYP2E1, SULF2, SLC3A2, SPTLC1, RPS15A, DCTN2, PAPOLA, LPL, CORO1A, MCMBP, OXCT1, NUPR1, SERPINF1, STATH, TMEM106C, RBM39, BRD9, OSBPL8, VAT1, DGAT1, TDRD7, DDX54, CD36, SAT1, EMC4, PRPSAP1, TOMM22, SLC27A1, TRAPPC6B, MARCHF7, ATP5MK, RDH8, DYNC1H1, RPS4X, POLR2E, USP11, EIF4G3, FABP3, DHX36, ARHGEF40, USP32, CCDC102A, APOA1, NCOA5, IRF6, HSP90AB1, RIC8B, NEIL1, MAP3K9, ACTG1, SEMA6B, PIN1, RPL35, CCNI, TMEM59, AKNA, PFDN5, YLPM1, APLNR, PACSIN2, KRT19, WHAMM, SRSF2, CCDC85C, RPAP3, ATP5PO, TMEM43, LRRC59, P3H1, PABPC4, KHNYN, MTG1, UBB, CNOT7, RBBP7, AKAP9, RPL4, RFXAP, SPINT2, BLCAP, RSPRY1, ALDOB, TMED4, ARG1, SULT1A1, S100A16, GFAP, APLP2, TRIM28, MAPRE2, MRPS35, NELL2, LDHA, SCAF11, ATP2B1, PFN1, NXN, MRPL53, HNRNPF, HTATSF1, CTTN, PARK7, TLK2, MT1E, GATA3, SDHC, TUBA1B, SIRT7, MAP4K3, PPP1CC, NTRK2, TIPE1, SEC16A, MAP2K2, COL14A1, SPARCL1, IL10RB, ARRDC2, SEC63, SDCBP, TMBIM6, RCL1, ANXA2, RAC2, FMO1, PRPS1, DYNLL1, PKM, FTO, KRT7, SPP2, CAPN7, TMEM14C, CLIC1, RPL9, RTN3, CLDN1, HNRNPU, POLD2, SRP14, OCLN, PPCS, NCF4, UBAC1, PHAX, ARF1, NINJ1, TF, TEAD2, FAM110A, SCARB1, MUSTN1, SLC29A1, IMPDH2, C1QA, LIMA1, HSPA5, HSPA1A, PLAT, PRMT3, TNFRSF1A, RPLP0, LALBA, ABO, PSMB1, TAGLN, TPM1, LIX1, FAM151A, APRT, RAD1, P4HA2, UAP1, HPN, DDX23, GC, SDS, RPL18A, HNRNPH3, COPG1, FCGRT, RBBP4, TSPAN31, BAIAP2L2, SNUPN, HSPB1, CNDP2, GDI2, QRICH1, OCIAD1, SLC39A1, FKBP4, LSM3, CSF1R, ICAM1, MYH9, C2, HSP90B1, RANBP2, LGR4, PTGDS, TRIP6, DPY30, CD44, C6, SPTAN1, MUC15, CAT, RPL15, IFT70A, RACK1, ARFGEF2, TOMM20, ARPC2, ITGA2, VAMP3, PRDX3, ASAH1, HSPA8, APEH, COA8, GABARAPL1, TKFC, GAR1, SKP1, RAB1A, SLTM, SP1, MFGE8, ABCG2, INTS6, CHCHD7, MARCO, PRKX, WSB1, INF2, GTF2I, PURA, ERCC3, EIF1, CDK2AP2, HADHB, FBN1, PDCD4, ATP6V1B2, ALB, IRF5, SMNDC1, SEPTIN7, SGK1, SUCLG1, XDH, SLC44A3, DCAF8, JCHAIN, SPP1, MOBP, LRRC42, ZFAND6, SCARA5, CYP4A22, JUP, ITGB1, S100A13, MED27, KDM3A, CHMP3, TPD52, WARS1, ZNF41, ITM2C, SERINC5, SLC25A24, TSPO, CDC50A, HNRNPA1, GKAP1, PEBP1, CSN2, RSPO2, LNP1, HSP90AA1, SLC37A3, YWHAB, TBC1D10C, ZNF512, TRAF7, APOD, VEZF1, IFITM2, CD9, MCM3, TMEM9B, GNPTAB, SH3BGRL3, S100A9, SOD2, SELP, RPL13A, CAPRIN2, NPC2, SSR1, RALA, SF3B1, CCDC126, CENPO, MARCHF3, GADD45B, SAA1, RBM45, RPS11, SPARC, MUC1, UTP14A, RNF111, NIPSNAP2, VSIG8, SCNN1B, COX7A2, APOC2, EPS8L1, IGFBP4, PAEP, UBAP1, NEBL, ABCA10, PNRC2, RPSA, LMAN1, MAF1, PLS3, SELE, POLD3, HP, REXO2, SRP9, DNAJC14, HCLS1, BTN1A1, TAX1BP3, GPAM, PLPP3, CDNF, LAPTM5, SLCO1B3, NRAS, MTPN, CAPN2, RPL7, PNP, TAGLN2, TIMP3, FAM234B, SPCS1, GPAT4, GNAS, TMBIM1, ZNF461, LAMTOR2, SH2B1, RARRES2, AMPD2, RTN4, GALK2, RAC1, HOMER3, STT3A, TRAF3, LAMTOR3, FMO3, FRK, NLGN2, LTBR, SLC3A1, SNRPG, MXD3, PSMD2, RNASE6, NUCB1, CUTA, ELF3, TLR4, PGAP2, GPRC5B, CCN2, GPI, KDM5B, SELENOW, CALR, TRIB1, SOAT1, TMSB10, LDHB, SNRNP70, DDX17, FHL2, POLD1, PPCDC, BMP1, MDH1, TECR, YWHAZ, TYRP1, PRKCSH, ELP3, PDIA3, COPE, ZBTB20, PHB2, GATD3, SF3B3, OGA, ELF5, CCDC61, ABCF1, INTS10, ZFP36L1, NCOA4, RLF, NIBAN2, GSTP1, ATIC, TMEM147, FGG, MBD2, HOXA3, RRAD, GLYAT, PSMG4, CLK3, CD164, GIMAP7, CASP4, MAGED2, TMEM68, ZBTB7B, ESPL1, BTG1, FNBP4, POLDIP3, PREB, SERPINE2, RPUSD3, ITM2B, MAST3, RAD51C, CCT8, YBX3, C1R, FLT4, TRAP1, NDST2, MPC2, GTPBP10, TMED2, GRB2, ERGIC1, KIT, AIF1, TMEM167B, HSPA13, PLTP, MAPK6, ERP27, UBE4A, STMN1, AP1S1, LTF, CDC42SE1, G3BP1, GNB3, CYTH2, LAMP1, PTP4A2, RPS3, RAB18, CLDN7, LECT2, GALNT1, TRPV2, CKAP4, RNASE1, FDX1, FKBP2, TRAM1, FH, ESM1, RPL18, PEX7, EIF4G1, RNASE4, SH2D3C, HAUS5, ITIH3, C4BPA, KRT5, SNF8, GPS2, EHD1, AHCYL2, HNRNPD, CLU, SLC26A11, CTSS, HPX, ATF6B, CAP1, METTL16, MFN2, NDRG1, IRF3, MRPL28, MON1A, PFKFB4, NECTIN3, CIB2, GPD1, RGL2, UBXN4, CCT2, CSN3, ALG11, CTNNAL1, CCL2, RPL7A, PPIA, FGF13, TRA2B, ATP6V0D1, GCHFR, MGP, ACAP1, TNS3, MLH1, MRPS27, MED15, SLC37A1, GRB7, CDAN1, THBS1, IDH1, RAMP2, MFAP1, MYO5C, SOCS2, ANK3, IRF1, HOXD10, PTPN9, PSMB2, FTSJ1, HSD17B12, TAF9, WAC, CD63, ARPC1A, SSR4, CORO1C, RPS12, FIBP, CXCL14, CDK13, ATP5PB, IL2RG, ANG, TSC1, DYRK1B, SENP6, MSR1, LYST, IFI6, ERLIN2
Column: 12864_2016_2443_MOESM2_ESM.txt--GeneID

Paper: PMC4769584
